Paper: PMC10651621
Gene lists read by software from the paper's tables and supplementary files (Rummagene). Names were converted to human gene symbols, whatever the organism studied; row order is not kept.

Column: 11357_2023_752_MOESM6_ESM.xlsx-Sheet1-Unnamed_7
Caption: (XLSX 23 kb)
Genes (12): IL17A, CALCA, IL6, IL9, IL4, CXCL10, IL2, LIF, IL3, CXCL9, IL10, CCL5

Column: 11357_2023_752_MOESM5_ESM.xlsx-serum-Unnamed_7
Caption: (XLSX 36 kb)
Genes (15): CXCL9, IL2, IL7, IL13, CCL5, LIF, IL6, IL17A, IL3, IL15, CCL2, CALCA, IL10, IL4, IL5
